Paper: PMC9209515
Source: Rummagene, which extracts columns of genes from supplementary tables. Genes are given as human symbols even where the study used another organism, and not in the table's order.

Column: 41598_2022_Article_14122.nxml--Test_items
Caption: test soil samples used are summarized, and the relevant content is shown in Table **4**  Experimental sample preparation control parameters for different seriesLTBOFSCCRPGBCPBCR
Genes (5): TFAP2A, BCR, OPN1SW, JUP, LTA
